Paper: PMC5426516
Gene lists read by software from the paper's tables and supplementary files (Rummagene). Names were converted to human gene symbols, whatever the organism studied; row order is not kept.

Column: ncomms9839-s3.xlsx-Sheet1-Unnamed_2
Caption: Supplementary Data 2Somatic single nucleotide variants (SNVs) and insertions and deletions (indels) from the IMPACT platform present in patients with glioblastoma, brain metastasis from lung cancer (BMLC) and brain metastasis from breast cancer (BMBC) subjected to warm autopsies. SNVs and indels from the customized breast cancer present in four BMBC (cases 1-4) subjected to warm autopsies
Genes (152): AHNAK2, AKT3, APC, AR, ARID1B, ARID2, ARID5B, ASXL1, ASXL2, ATRX, AXL, BARD1, BCL6, BLM, BRAF, BRCA1, BRCA2, BRD4, BTK, CARD11, CCNE1, CDC73, CDH1, CDK12, CDKN1A, CDKN1B, CHEK2, CUBN, DIS3, DNMT3A, DOCK11, EGFR, EP300, EPHA3, EPHB1, EPPK1, ERBB2, ERBB3, ERBB4, ESR1, FAT1, FBXW7, FGFR2, FH, FLT3, FOXA1, FUBP1, GATA3, GLI1, GNAQ, GNAS, GREM1, GRIN2A, H3C2, HECW1, HERC2, HLA-A, HRNR, ID3, IDH1, IFNGR1, IKZF1, IL7R, INPP4A, INPP4B, JAK2, JAK3, KDM5A, KMT2A, KMT2C, KMT2D, KRAS, LAMA1, LAMA5, MACF1, MAP2K2, MAP2K4, MAP3K1, MAP3K14, MDC1, MDN1, MET, MGAM, MSH2, MSH6, MXRA5, MYCL, MYOD1, NBEAL2, NBN, NCOR1, NEB, NFE2L2, NOTCH1, NOTCH2, NOTCH3, NOTCH4, NRAS, NSD1, NTRK1, NTRK3, PAK1, PAK5, PDGFRA, PIK3C2G, PIK3C3, PIK3CA, PIK3CB, PIK3CG, PIK3R2, PLEC, POLE, PPP2R1A, PRDM1, PRKD1, PTCH1, PTEN, PTPRD, PTPRT, RAB35, RAD21, RAD51B, RAD54L, RB1, RECQL4, RET, RICTOR, ROS1, RPS6KA4, SDHD, SETD2, SMARCA4, SMARCD1, SPEN, SPTA1, SUFU, SVEP1, TBX3, TENM1, TERT, TET2, TGFBR2, TNFAIP3, TP53, TSC1, U2AF1, WDFY3, WT1, XBP1, XPC, ZFHX3, ZRSR2
